Paper: PMC4658812
Source: Rummagene, which extracts columns of genes from supplementary tables. Genes are given as human symbols even where the study used another organism, and not in the table's order.

Column: 12967_2015_731_MOESM5_ESM.docx-0-Cytokines
Genes (6): CCL2, IL17A, IL10, CXCL10, IL4, IL7
